Paper: PMC7830620
Source: Rummagene, which extracts columns of genes from supplementary tables. Genes are given as human symbols even where the study used another organism, and not in the table's order.

Column: ijms-22-00861.nxml--IL12_Pathway
Caption: Most significantly enriched transcripts in the BAFF group were CCR5, IL18R1, IL12A, and IL12RB2 (**Table 3**)  Most significantly enriched transcripts in GSEA pathways in BAFF group vs. IgG1 CONTProbeCD4LCKZAP70CD3ECD3DCD3GCD247
Genes (11): CCR5 CD247 CD3D CD3E CD3G CXCR3 ETV5 IL12A IL12RB1 IL12RB2 IL18R1

Column: ijms-22-00861.nxml--CSK_Pathway
Genes (11): CCR5 CD247 CD3D CD3E CD3G CD4 CXCR3 IL12A IL12RB1 IL12RB2 NOS2

Column: ijms-22-00861.nxml--Unnamed_4
Genes (7): CD247 CD3D CD3E CD3G CD4 LCK ZAP70
